Source: Rummagene, which extracts columns of genes from supplementary tables. Genes are given as human symbols even where the study used another organism, and not in the table's order.

Genes (500): RAD51AP1 CNN1 IMMT UBA3 PDHA1 KCNH3 STOX2 POLE3 ULK1 SPOP LSM14A MST1R CDV3 WDR27 CRB3 LRRC7 DCLRE1B MYCBP2 GATA3 ERC2 TMEM130 PRPF38A MAD2L2 ATP2C1 ATP2B2 ARHGAP45 PTPRJ CDYL SERTM1 SETDB2 PLEKHG5 RAPH1 NR4A2 CTTNBP2 DENND4A CNPY1 C3 FAM13A MAG CSNK1E ARIH1 TRIM36 PLK4 USP49 PHLDB2 PDE4A NTMT2 GTF2IRD2 F2R INPP5F NCOA7 LRRC74B MRPL10 SNX4 LGALS3BP ANO2 DIXDC1 CHRM1 GPATCH2L NEB DPF1 CCNB1 CUL3 C1QC PABIR2 NADK2 FEZF2 TGFB1I1 CEP95 CMKLR1 UBAP1 TMCO5A TJP2 MRTFA DYNC1LI2 SMIM15 NTNG1 MYH11 ADAM17 OSTM1 RPL5 MYO6 ANKRD45 LIG4 ARPC2 DLG2 MYO1B PATJ KTN1 PLA2G5 C1GALT1 LMTK1 DCN WNK1 FAM110B MTRF1 SNCA TRIO ELMO2 YIF1B MAGI2 IWS1 ARHGEF11 EIF1AX TOE1 ARMCX4 EIF4G1 ITFG1 ILF3 DNM3 CDK14 CTDSP1 NUTF2 LHX2 PDE4D USP45 ATMIN MAPKAPK3 SLC48A1 SENP7 KCNA2 FRMD5 GABRG3 FGF18 MPPE1 ATG4C TTC3 HBS1L FAF2 CALML4 WDR3 HCFC1 OCRL EIF4ENIF1 OXR1 CEACAM1 UNC5C CUX1 GFPT2 DMC1 CLTC ACSBG1 ATP6V1G2 TSPOAP1 CARD11 DGKI ZNF346 UBE2V2 SPP1 CALB1 ENOX2 KLC4 DNA2 GMNC ARFGEF1 SMPDL3B HMBOX1 SMC5 RALGAPA2 TTLL3 EPN2 ZEB1 SPSB4 CHMP4B EVI5 RBL1 LAMB3 HOMER2 CARMIL2 BBS1 MICAL3 CPAP CCDC80 GLS2 SLC37A3 CALD1 ERO1B LMOD2 KIF23 CBFA2T3 DSE POU2F1 VPS13C DNM2 GPRC5B ADRA1D ELAVL4 DOK2 AP1S3 ZBTB43 CORIN LIN54 MTMR4 MAST4 KLC3 SRSF3 ITGA8 AIDA CAPRIN2 LRRC8D PNP GJA5 UTP14A TIMM44 FANCA RECK PPP2R5C JMJD6 SURF4 ROBO1 IREB2 CBX3 DLG5 PHF2 ISCA1 NMT2 PRDM10 TEX10 SPAG9 VWA5B2 SLC22A23 CMYA5 GPR68 ACLY TPM1 CELSR3 MATN4 THAP1 HSPA13 PPL NR2F1 SEC31A MNAT1 ACSL6 CRABP1 CROCC ELK4 POLE4 FREM1 SFSWAP AGO3 ZNF276 ADGRL3 MAPK8IP1 IL33 POLR3E RPA2 NIN RSBN1L RTN4RL1 EIF4H GLYR1 LGSN SNTB1 ITPR1 PDE5A LRCH3 ALB CD22 PODXL CHST15 ZC2HC1A FBLIM1 MYOZ3 SYNPR SELENOW GABRA1 ALPK3 PSD KCNS3 ARHGAP6 GID4 SYT6 TBC1D31 RABEPK SLC4A1AP RBM27 SCN5A SYN3 DYNC1I1 RBM15B SREK1IP1 SSH1 OPA1 HNRNPA3 CABP7 GAK LHX9 PCGF3 DNAL1 ST6GALNAC4 CMBL VCL RPP38 PTPN6 ZFHX4 CUL2 NFKBIZ ESR2 HMGA1 PCSK5 CHCHD3 PAK1 KCNK10 CDC42BPA MYRF SMOC2 ST18 GSPT1 CCT7 ARHGEF10 CSF1 C1QL2 RAD9A USP11 SH3GLB2 PZP CTSD SLC17A7 ITPKA HMOX1 SLC37A4 TARS2 AKAP6 TJAP1 FUBP3 ERO1A SURF1 PPIP5K2 MATN2 EPB41L1 FILIP1 SLC8A1 FLNB CACNA2D3 EML4 SLC30A3 DNAH1 SMOX GRIK3 CWC22 TRAK1 XRN1 STARD8 COG1 FGFR4 RAB28 NUP205 TRNT1 HADHA NADK TTC28 RAB3C ITPRIPL2 SH3BP2 CHST3 NPHP4 FCRL2 DCP1A CD47 PREP ZNF711 DNAJC19 KSR1 GH1 FAM131B TCF4 PWP2 FHL1 EHBP1 SPSB1 MGAT3 B3GALNT1 ABCF1 ACTR10 LBP EFEMP2 RBFOX2 ALOX15 BTAF1 AMOTL2 PPP3CC PFKFB2 DCAF11 CHN2 ERGIC1 PI4KA CTTNBP2NL VANGL1 UCK2 IFRD1 WDR47 DAB2IP INSYN2A NFATC1 TRMT9B CCDC68 TLR6 IKZF2 PRUNE2 APLP1 VASP STK24 TMCC2 TNS3 TUBGCP3 ABI3BP TMC8 ZBTB38 AKAP9 KAT5 OLFM1 AHR ARFGAP2 MBTPS2 CEP295 PLEKHA7 ARNT KLHL3 ARL10 GFPT1 ILDR1 MFF RECQL HLX NAT1 PGM2 BMP4 CCT8 NEBL CAMKK1 NPC1 RB1CC1 WASHC5 TMEM125 SRCIN1 PLCH2 ACTR3 ILRUN SDAD1 DMPK RGS8 EMC2 SMARCA2 MRPS18C SUFU RPL31 BRD2 PI4KB MTSS1 RBBP8 OCA2 PNPLA1 SVIP TMEM37 ADGRL2 CNOT6L JADE1 PTP4A2 KDM1B TXNL1 CLCN3 PHF20 PCGF5 RIN2 NIBAN3 DDX5 CLIP1 ZNF182 ZFP90 RBPMS TMEM170B KIF17 TLE1 ZBTB1 PLEC PDE12 TOM1L1 PLA2G6 CEMIP2 RASGRP1 PAPPA SENP8 UGT1A3 CHRM2 ARHGAP10 RNF20 IRAK1 NFE2L2 ANKRD26 EPN3 CD48 RRP12 MIA2 GBX2 TEAD4 RBM20 KIF3A MAP3K4 STRA6
Column: 41598_2023_45699_MOESM2_ESM.txt--node1; 41598_2023_45699_MOESM2_ESM.txt--node2
Caption: of protein interaction, which include ALB, VCL, CLTC, KAT5, and EIF4G1, among others. Supplement **S2**  Supplementary Information 2

Genes (8): KAT5 CLTC CUL3 ALB KIF23 RPL5 VCL EIF4G1
Column: 41598_2023_45699_MOESM4_ESM.xls-Sheet1-REP
Caption: interaction network were well docked with Stigmasterol, as detailed in Fig. 10. Online Appendix **S4**  Supplementary Information 4

Paper: PMC10624676
